Paper: PMC9686121
Gene lists read by software from the paper's tables and supplementary files (Rummagene). Names were converted to human gene symbols, whatever the organism studied; row order is not kept.

Column: 13072_2022_469_MOESM2_ESM.xlsx-Table_S2_Antibodies-Unnamed_0
Caption: Chromatin immunoprecipitation followed by deep sequencing (ChIP-seq) was carried out for STAG**2**  Additional file 2: Table S1. Genomic datasets. Table S2. Antibodies. Table S3. Primers for CRISPR. Table S4. Primers for ChIP-qPCR
Genes (10): CTCF MAP2K2 NIPBL PDS5A PDS5B RAD21 SMC1A STAG1 STAG2 WAPL
